Paper: PMC8329960 (part 1 of 2)
Gene lists read by software from the paper's tables and supplementary files (Rummagene). Names were converted to human gene symbols, whatever the organism studied; row order is not kept.

Column: FEB4-11-2078-s001.xlsx-LUAD_Enzyme-encoding_gene-ensembl_gene_id; FEB4-11-2078-s001.xlsx-LUSC_Enzyme-encoding_gene-ensembl_gene_id
Caption: for LUAD and LUSC between the normal and tumor samples from TCGA database (Doc. **S4**)  Doc. S4. Differential expressions of enzyme‐encoding genes and volcano plots for LUAD and LUSC  Click here for additional data file
Genes (1849): A4GALT A4GNT AACS AADAC AADAT AANAT AASS ABAT ABCA1 ABCA3 ABCA4 ABCA8 ABCB1 ABCB11 ABCB4 ABCB6 ABCC1 ABCC11 ABCC2 ABCC3 ABCC4 ABCC5 ABCC8 ABCC9 ABCD1 ABCD2 ABCD3 ABCG2 ABCG5 ABCG8 ABHD5 ABO ACAA1 ACAA2 ACACA ACACB ACAD10 ACAD11 ACAD8 ACAD9 ACADL ACADM ACADS ACADSB ACADVL ACAT1 ACAT2 ACE ACE2 ACER1 ACER2 ACER3 ACHE ACLY ACMSD ACO1 ACO2 ACOT1 ACOT11 ACOT12 ACOT13 ACOT2 ACOT4 ACOT6 ACOT7 ACOT8 ACOX1 ACOX2 ACOX3 ACP1 ACP2 ACP3 ACP4 ACP5 ACP6 ACP7 ACSBG1 ACSBG2 ACSL1 ACSL3 ACSL4 ACSL5 ACSL6 ACSM1 ACSM2A ACSM2B ACSM3 ACSM4 ACSM5 ACSS1 ACSS2 ACSS3 ACY1 ACY3 ACYP1 ACYP2 ADA ADCY1 ADCY10 ADCY2 ADCY3 ADCY4 ADCY5 ADCY6 ADCY7 ADCY8 ADCY9 ADH1A ADH1B ADH1C ADH4 ADH5 ADH6 ADH7 ADHFE1 ADI1 ADK ADO ADSL ADSS1 ADSS2 AFMID AGA AGK AGL AGMAT AGPAT1 AGPAT2 AGPAT3 AGPAT4 AGPAT5 AGXT AGXT2 AHCY AHCYL1 AICDA AK1 AK2 AK3 AK4 AK5 AK7 AKR1A1 AKR1B1 AKR1B10 AKR1B15 AKR1C1 AKR1C2 AKR1C3 AKR1C4 AKR1C8 AKR1D1 AKR7A2 ALAD ALAS1 ALAS2 ALDH18A1 ALDH1A1 ALDH1A2 ALDH1A3 ALDH1B1 ALDH1L1 ALDH1L2 ALDH2 ALDH3A1 ALDH3A2 ALDH3B1 ALDH3B2 ALDH4A1 ALDH5A1 ALDH6A1 ALDH7A1 ALDH9A1 ALDOA ALDOB ALDOC ALG10 ALG12 ALG1L2 ALG5 ALOX12 ALOX15 ALOX15B ALOX5 ALPG ALPI ALPL ALPP AMACR AMD1 AMDHD1 AMDHD2 AMPD1 AMPD2 AMPD3 AMT AMY1A AMY1B AMY1C AMY2A AMY2B ANPEP AOC1 AOC2 AOC3 AOX1 APRT AQP1 AQP10 AQP2 AQP3 AQP4 AQP5 AQP7 AQP8 AQP9 ARG1 ARG2 ARSA ARSB ASAH1 ASAH2 ASH1L ASL ASMT ASNS ASPA ASPG ASRGL1 ASS1 ATIC ATP10A ATP11A ATP11C ATP1A1 ATP1A2 ATP1A3 ATP1A4 ATP1B1 ATP1B2 ATP1B3 ATP1B4 ATP2B1 ATP2B2 ATP2B3 ATP2B4 ATP4A ATP4B ATP5F1A ATP5F1B ATP5F1C ATP5F1D ATP5F1E ATP5MC1 ATP5MC2 ATP5MC3 ATP5ME ATP5MF ATP5MG ATP5MGL ATP5PB ATP5PD ATP5PF ATP5PO ATP6V0A1 ATP6V0A2 ATP6V0A4 ATP6V0B ATP6V0C ATP6V0D1 ATP6V0D2 ATP6V0E1 ATP6V1A ATP6V1B1 ATP6V1B2 ATP6V1C1 ATP6V1C2 ATP6V1D ATP6V1E1 ATP6V1E2 ATP6V1F ATP6V1G1 ATP6V1G2 ATP6V1G3 ATP6V1H ATP8A1 ATP8B1 ATP8B2 AUH AZIN2 B3GALNT1 B3GALNT2 B3GALT1 B3GALT2 B3GALT4 B3GALT5 B3GALT6 B3GAT1 B3GAT2 B3GAT3 B3GLCT B3GNT2 B3GNT3 B3GNT4 B3GNT5 B3GNT6 B3GNT7 B3GNT8 B3GNT9 B4GALNT1 B4GALNT2 B4GALNT3 B4GALNT4 B4GALT1 B4GALT2 B4GALT3 B4GALT4 B4GALT5 B4GALT6 B4GALT7 B4GAT1 BAAT BBOX1 BCAT1 BCAT2 BCHE BCKDHA BCKDHB BCO1 BDH1 BDH2 BHMT BHMT2 BLVRA BLVRB BPGM BPNT1 BSG BTD C1GALT1 CA1 CA12 CA13 CA14 CA2 CA3 CA4 CA5A CA5B CA6 CA7 CA8 CA9 CAD CANT1 CARNS1 CAT CBR1 CBR3 CBR4 CBS CD36 CD38 CDA CDIPT CDO1 CDS1 CDS2 CEL CEPT1 CERK CERS1 CERS2 CERS3 CERS4 CERS5 CERS6 CERT1 CES1 CES2 CES3 CES5A CFTR CH25H CHAT CHDH CHIA CHIT1 CHKA CHKB CHPF CHPF2 CHPT1 CHST1 CHST11 CHST12 CHST13 CHST14 CHST2 CHST3 CHST4 CHST5 CHST6 CHST7 CHSY1 CHSY3 CKB CKM CKMT1A CKMT1B CKMT2 CLC CLPS CLTRN CLYBL CMA1 CMAS CMPK1 CMPK2 CNDP1 CNDP2 CNP COASY COMT COMTD1 COQ2 COQ3 COQ5 COQ6 COQ7 COX4I1 COX4I2 COX5A COX5B COX6A1 COX6A2 COX6B1 COX6B2 COX6C COX7A1 COX7A2 COX7A2L COX7B COX7B2 COX7C COX8A COX8C COXFA4 CP CPA1 CPA2 CPA5 CPA6 CPOX CPS1 CPT1A CPT1B CPT1C CPT2 CRAT CRLS1 CROT CS CSAD CSGALNACT1 CSGALNACT2 CTBP1 CTDSPL2 CTH CTPS1 CTPS2 CTSA CYB5D1 CYB5R1 CYB5R2 CYB5R3 CYBRD1 CYC1 CYP11A1 CYP11B1 CYP11B2 CYP17A1 CYP19A1 CYP1A1 CYP1A2 CYP1B1 CYP21A2 CYP24A1 CYP27A1 CYP27B1 CYP2A13 CYP2A6 CYP2A7 CYP2B6 CYP2C18 CYP2C19 CYP2C8 CYP2C9 CYP2D6 CYP2E1 CYP2F1 CYP2J2 CYP2S1 CYP2U1 CYP39A1 CYP3A4 CYP3A43 CYP3A5 CYP3A7 CYP46A1 CYP4A11 CYP4B1 CYP4F11 CYP4F12 CYP4F2 CYP4F22 CYP4F3 CYP4F8 CYP4V2 CYP4X1 CYP4Z1 CYP51A1 CYP7A1 CYP7B1 CYP8B1 DAGLA DAGLB DAO DBH DBI DBT DCK DCT DCTD DCTPP1 DCXR DDC DDO DECR1 DECR2 DEGS1 DEGS2 DERA DGAT1 DGAT2 DGKA DGKB DGKD DGKE DGKG DGKH DGKI DGKQ DGKZ DGUOK DHCR24 DHCR7 DHFR DHODH DHRS2 DHRS3 DHRS4 DHRS9 DIO1 DIO2 DIO3 DLAT DLD DLST DMAC2L DMGDH DOLPP1 DOT1L DPEP1 DPEP2 DPEP3 DPM2 DPYD DPYS DPYSL2 DPYSL3 DTYMK DUOX1 DUOX2 DUSP11 DUT EBP ECH1 ECHDC2 ECHS1 ECI1 ECI2 EHHADH EHMT1 EHMT2 ELOVL1 ELOVL2 ELOVL3 ELOVL4 ELOVL5 ELOVL6 ELOVL7 ENO1 ENO2 ENO3 ENOPH1 ENPP1 ENPP2 ENPP3 ENPP6 ENPP7 ENTPD1 ENTPD2 ENTPD3 ENTPD4 ENTPD5 ENTPD6 ENTPD8 EPHX2 EPX ESD ETFA ETFB ETFDH ETNK1 ETNK2 ETNPPL EXT1 EXT2 EXTL1 EXTL2 EXTL3 FAAH2 FABP1 FABP12 FABP2 FABP3 FABP4 FABP5 FABP6 FABP7 FABP9 FADS1 FADS2 FADS3 FADS6 FAH FAM20B FASN FAXDC2 FBP1 FBP2 FCSK FDFT1 FDPS FECH FGGY FH FIG4 FLAD1 FLVCR1 FN3K FN3KRP FOLR1 FOLR2 FOLR3 FPGS FPGT FTCD FTH1 FTL FTMT FUCA1 FUCA2 FUT1 FUT2 FUT3 FUT4 FUT5 FUT6 FUT7 FUT9 G6PC1 G6PC2 G6PC3 G6PD GAA GAD1 GAD2 GAL3ST1 GALC GALE GALK1 GALK2 GALNS GALNT1 GALNT10 GALNT11 GALNT12 GALNT13 GALNT14 GALNT15 GALNT2 GALNT3 GALNT4 GALNT5 GALNT6 GALNT7 GALNT8 GALNT9 GALNTL5 GALT GAMT GANC GAPDH GAPDHS GART GATM GBA1 GBA2 GBE1 GBGT1 GCAT GCDH GCH1 GCK GCLC GCLM GCNT1 GCNT2 GCNT3 GCNT4 GCNT7 GCSH GDA GFPT1 GFPT2 GFUS GGCT GGH GGPS1 GGT1 GGT5 GGT6 GGT7 GGTLC1 GGTLC2 GK GK2 GK3 GLA GLB1 GLB1L GLCE GLDC GLO1 GLRX GLRX2 GLS GLS2 GLT6D1 GLT8D1 GLT8D2 GLTP GLUD1 GLUD2 GLUL GLYAT GLYCTK GM2A GMDS GMPPA GMPPB GMPR GMPR2 GMPS GNE GNMT GNPDA1 GNPDA2 GNPNAT1 GNS GOT1 GOT2 GPAA1 GPAM GPAT4 GPCPD1 GPD1 GPD2 GPI GPT GPT2 GPX1 GPX2 GPX3 GPX4 GPX5 GPX6 GPX7 GPX8 GRHPR GSR GSS GSTM1 GSTM2 GSTZ1 GUCA1A GUCY1A1 GUCY1A2 GUCY1B1 GUCY2C GUCY2D GUCY2F GUK1 GUSB GYG1 GYG2 GYS1 GYS2 H6PD HAAO HACD1 HACD2 HACD3 HACD4 HACL1 HADH HADHA HADHB HAGH HAGHL HAL HAO1 HAO2 HAS1 HAS2 HAS3 HCST HDC HDLBP HEPH HEXA HEXB HEXD HGD HIBADH HIBCH HIGD2A HK1 HK2 HK3 HKDC1 HLCS HMBS HMGCL HMGCLL1 HMGCR HMGCS1 HMGCS2 HMOX1 HMOX2 HNMT HPD HPGD HPGDS HPRT1 HS2ST1 HS3ST1 HS3ST2 HS3ST3A1 HS3ST3B1 HS3ST4 HS3ST5 HS3ST6 HS6ST1 HS6ST2 HS6ST3 HSD11B1 HSD11B1L HSD11B2 HSD17B1 HSD17B10 HSD17B11 HSD17B12 HSD17B14 HSD17B2 HSD17B3 HSD17B4 HSD17B6 HSD17B7 HSD17B8 HSD3B1 HSD3B2 HSD3B7 HTATIP2 HYAL3 HYKK IDH1 IDH2 IDH3A IDH3B IDH3G IDI1 IDI2 IDO1 IDO2 IDS IDUA IL4I1 IMPA1 IMPA2 IMPDH1 IMPDH2 INPP1 INPP4A INPP4B INPP5A INPP5B INPP5D INPP5E INPP5F INPP5J INPPL1 IP6K1 IP6K2 IP6K3 IREB2 ISYNA1 ITPA ITPK1 ITPKA ITPKB ITPKC IVD KCNJ11 KCNJ8 KDSR KHK KL KMO KMT2A KMT2B KMT2C KMT2D KMT2E KMT5A KMT5B KMT5C KYAT1 KYNU LALBA LAP3 LBR LCAT LCLAT1 LCT LDHA LDHAL6A LDHAL6B LDHB LDHC LDHD LGALS13 LGSN LHPP LIPA LIPC LIPE LIPF LIPG LOC102724560 LOXL2 LPIN1 LPIN2 LPIN3 LPL LPO LRAT LRRC51 LSS LTA4H LTC4S LYZL1 MAGEA2B MAN2B1 MANBA MANSC1 MAOA MAOB MAT1A MAT2A MAT2B MBOAT1 MBOAT2 MCCC1 MCCC2 MCEE MDH1 MDH1B MDH2 MDP1 ME1 ME2 ME3 MECR MGAM MGAT4C MGAT4D MGAT5 MGAT5B MGLL MGST2 MGST3 MIA3 MINPP1 MIOX MIP MLYCD MMAA MMUT MOGAT1 MOGAT2 MOXD1 MPC1 MPC2 MPI MPO MPST MSMO1 MTAP MTHFD1 MTHFD1L MTHFD2 MTHFD2L MTHFR MTHFS MTMR1 MTMR14 MTMR2 MTMR3 MTMR6 MTMR7 MTMR8 MTR MVD MVK MYO5B NADK NADSYN1 NAGA NAGK NAGLU NAGS NAMPT NANP NANS NAPRT NDST1 NDST2 NDST3 NDST4 NDUFA1 NDUFA10 NDUFA11 NDUFA12 NDUFA13 NDUFA2 NDUFA3 NDUFA5 NDUFA6 NDUFA7 NDUFA8 NDUFA9 NDUFAB1 NDUFB1 NDUFB10 NDUFB11 NDUFB2 NDUFB3 NDUFB4 NDUFB5 NDUFB6 NDUFB7 NDUFB8 NDUFB9 NDUFC1 NDUFC2 NDUFS1 NDUFS2 NDUFS3 NDUFS4 NDUFS5 NDUFS6 NDUFS7 NDUFS8 NDUFV1 NDUFV2 NDUFV3 NEU1 NEU2 NEU3 NEU4 NIT2 NME1 NME2 NME3 NME4 NME6 NME7 NMNAT1 NMNAT2 NMNAT3 NMRK1 NNMT NNT NOL9 NOS1 NOS2 NOS3 NPC1 NPC1L1 NPR1 NPR2 NQO1 NSD1 NSD2 NSD3 NSDHL NSF NT5C NT5C1A NT5C1B NT5C1B-RDH14 NT5C2 NT5C3A NT5DC3 NT5E NT5M NUDT12 NUDT5 OAT OCRL ODC1 OGA OGDH OGT OPLAH OTC OXCT1 OXCT2 OXSM P4HA1 P4HA2 P4HA3 PAFAH1B1 PAFAH1B2 PAFAH1B3 PAFAH2 PAH PAICS PANK1 PANK2 PANK3 PANK4 PAPSS1 PAPSS2 PC PCBD1 PCBD2 PCK1 PCK2 PCYT1A PCYT1B PCYT2 PDE10A PDE11A PDE1A PDE1B PDE1C PDE2A PDE3A PDE3B PDE4A PDE4B PDE4C PDE4D PDE5A PDE6A PDE6B PDE6C PDE6D PDE6G PDE6H PDE7A PDE7B PDE8A PDE8B PDE9A PDHA1 PDHA2 PDHB PDHX PDPR PDXK PDXP PECR PEMT PEPD PFAS PFKFB1 PFKFB2 PFKFB3 PFKFB4 PFKL PFKM PFKP PGAM1 PGAM2 PGAP1 PGD PGGHG PGK1 PGK2 PGLS PGM1 PGM2 PGM2L1 PGM3 PGS1 PHEX PHGDH PHOSPHO1 PHPT1 PHYH PHYKPL PI4K2A PI4KA PI4KB PIGA PIGB PIGC PIGF PIGG PIGH PIGK PIGL PIGM PIGN PIGO PIGP PIGQ PIGS PIGT PIGU PIGV PIGW PIGX PIGZ PIK3C2A PIK3C2B PIK3C2G PIK3C3 PIK3CA PIK3CB PIK3CD PIK3CG PIK3R1 PIK3R2 PIK3R3 PIK3R5 PIKFYVE PIP4K2A PIP4K2B PIP4K2C PIP5K1A PIP5K1B PIP5K1C PIP5KL1 PIPOX PISD PKLR PKM PLA2G10 PLA2G12A PLA2G1B PLA2G2A PLA2G2D PLA2G2E PLA2G2F PLA2G3 PLA2G4A PLA2G4B PLA2G4E PLA2G5 PLA2G6 PLA2G7 PLCB1 PLCB2 PLCB3 PLCB4 PLCD1 PLCD3 PLCD4 PLCE1 PLCG1 PLCG2 PLCH1 PLCH2 PLCL1 PLCXD2 PLCZ1 PLD1 PLD2 PLD3 PLD4 PLD6 PLPBP PLPP1 PLPP2 PLPP3 PLPP4 PLPP5 PLPP6 PLPP7 PLPPR2 PLPPR3 PLPPR4 PLPPR5 PMM1 PMM2 PMPCA PMVK PNLIP PNLIPRP1 PNLIPRP2 PNLIPRP3 PNMT PNP PNPLA2 PNPLA3 PNPLA4 PNPO POFUT3 POFUT4 POGLUT1 POMGNT1 PON3 PPA1 PPA2 PPAT PPCDC PPCS PPIP5K1 PPIP5K2 PPOX PPT1 PPT2 PRDX1 PRDX2 PRDX3 PRDX6 PRODH PRODH2 PRPS1 PRPS1L1 PRPS2 PSAP PSAT1 PSPH PTDSS1 PTDSS2 PTEN PTGDS PTGES PTGES2 PTGES3 PTGIS PTGR3 PTGS1 PTGS2 PTPDC1 PTPMT1 PTPRQ PTS PXDN PXDNL PXYLP1 PYCR1 PYCR2 PYCR3 PYGB PYGL PYGM QDPR QPRT QTGAL RALBP1 RBKS RBP1 RBP2 RBP4 RDH10 RDH11 RDH12 RDH13 RDH14 RDH16 RDH5 RDH8 RENBP RFK RHAG RHBG RHCG RPE RPIA RPL14 RPP14 RRM1 RRM2 RRM2B RWDD2A SACM1L SARDH SAT1 SAT2 SC5D SCARB1 SCARF2 SCD SCD5 SCP2 SDHA SDHB SDHC SDHD SDR16C5 SDR42E1 SDR42E2 SDR9C7 SDS SDSL SEC11A SEC11C SELENOI SETD1A SETD1B SETD2 SETD7 SETDB1 SETDB2 SETMAR SGMS1 SGMS2 SGPL1 SGPP1 SGPP2 SGSH SHMT1 SHMT2 SI SLC10A1 SLC10A2 SLC10A6 SLC11A1 SLC11A2 SLC12A1 SLC12A2 SLC12A3 SLC12A4 SLC12A5 SLC12A6 SLC12A7 SLC13A1 SLC13A2 SLC13A3 SLC13A4 SLC13A5 SLC14A1 SLC14A2 SLC15A1 SLC15A2 SLC16A1 SLC16A10 SLC16A2 SLC16A3 SLC16A7 SLC16A8 SLC17A1 SLC17A2 SLC17A3 SLC17A4 SLC17A5 SLC17A6 SLC17A7 SLC17A8 SLC18A1 SLC18A2 SLC18A3 SLC19A1 SLC19A2 SLC19A3 SLC1A1 SLC1A2 SLC1A3 SLC1A4 SLC1A5 SLC1A6 SLC1A7 SLC20A1 SLC20A2 SLC22A1 SLC22A10 SLC22A11 SLC22A12 SLC22A13 SLC22A2 SLC22A3 SLC22A4 SLC22A5 SLC22A6 SLC22A7 SLC22A8 SLC22A9 SLC23A1 SLC23A2 SLC24A1 SLC24A2 SLC24A3 SLC24A4 SLC25A1 SLC25A10 SLC25A11 SLC25A12 SLC25A13 SLC25A14 SLC25A15 SLC25A16 SLC25A17 SLC25A18 SLC25A19 SLC25A2 SLC25A20 SLC25A21 SLC25A22 SLC25A26 SLC25A27 SLC25A28 SLC25A29 SLC25A37 SLC25A4 SLC25A5 SLC25A6 SLC26A1 SLC26A11 SLC26A2 SLC26A3 SLC26A4 SLC26A6 SLC26A7 SLC26A8 SLC26A9 SLC27A1 SLC27A2 SLC27A3 SLC27A4 SLC27A5 SLC27A6 SLC28A1 SLC28A2 SLC28A3 SLC29A1 SLC29A2 SLC29A3 SLC29A4 SLC2A1 SLC2A10 SLC2A11 SLC2A12 SLC2A13 SLC2A14 SLC2A2 SLC2A3 SLC2A4 SLC2A5 SLC2A6 SLC2A7 SLC2A8 SLC2A9 SLC30A1 SLC32A1 SLC33A1 SLC34A1 SLC34A2 SLC34A3 SLC35A1 SLC35A2 SLC35A3 SLC35B2 SLC35B4 SLC35C1 SLC35D1 SLC35D2 SLC36A1 SLC36A2 SLC36A4 SLC37A1 SLC37A4 SLC38A1 SLC38A2 SLC38A3 SLC38A4 SLC38A5 SLC3A1 SLC3A2 SLC40A1 SLC43A1 SLC43A2 SLC46A1 SLC47A1 SLC47A2 SLC4A1 SLC4A10 SLC4A2 SLC4A3 SLC4A4 SLC4A5 SLC4A7 SLC4A8 SLC4A9 SLC51A SLC51B SLC52A1 SLC52A2 SLC52A3 SLC5A1 SLC5A10 SLC5A11 SLC5A12 SLC5A2 SLC5A3 SLC5A5 SLC5A6 SLC5A7 SLC5A8 SLC5A9 SLC6A1 SLC6A11 SLC6A12 SLC6A13 SLC6A14 SLC6A18 SLC6A19 SLC6A2 SLC6A20 SLC6A3 SLC6A4 SLC6A5 SLC6A6 SLC6A7 SLC6A8 SLC6A9 SLC7A1 SLC7A10 SLC7A11 SLC7A2 SLC7A3 SLC7A5 SLC7A6 SLC7A7 SLC7A8 SLC7A9 SLC8A1 SLC8A2 SLC8A3 SLC9A1 SLC9A2 SLC9A3 SLC9A4 SLC9A5 SLC9A7 SLC9A8 SLCO1A2 SLCO1B1 SLCO1B3 SLCO1C1 SLCO2A1 SLCO2B1 SLCO3A1 SLCO4A1 SMPD1 SMPD2 SMPD3 SMPD4 SMS SMYD3 SOAT1 SOAT2 SOD1 SOD3 SORD SPCS1 SPCS2 SPCS3 SPHK1 SPHK2 SPR SPTLC1 SPTLC2 SPTLC3 SQLE SRD5A1 SRD5A2 SRD5A3 SRM ST3GAL1 ST3GAL2 ST3GAL3 ST3GAL4 ST3GAL5 ST3GAL6 ST6GALNAC1 ST6GALNAC2 ST6GALNAC3 ST6GALNAC4 ST6GALNAC5 ST6GALNAC6 ST8SIA1 ST8SIA4 ST8SIA5 STARD3 STRA6 STS STT3A STT3B SUCLA2 SUCLG1 SUCLG2 SULT1A1 SULT1A2 SULT1A3 SULT1B1 SULT1C2 SULT1E1 SULT2A1 SULT2B1 SULT4A1 SUOX SUV39H1 SUV39H2 SYNJ1 SYNJ2 TALDO1 TAT TBCB TBXAS1 TCIRG1 TDO2 TECR TECRL TH THNSL1 THTPA TK1 TK2 TKFC TKT TKTL1 TKTL2 TM7SF2 TMLHE TNNI3K TNS2 TPH1 TPH2 TPI1 TPK1 TPO TPP1 TPSAB1 TPSB2 TPSD1 TPTE2 TREH TST TUSC3 TXNRD1 TXNRD2 TYMP TYMS TYR TYRP1 UAP1 UAP1L1 UCK1 UCK2 UCKL1 UCP1 UCP2 UCP3 UEVLD UGCG UGDH UGGT1 UGGT2 UGP2 UGT1A1 UGT1A10 UGT1A4 UGT1A6 UGT1A7 UGT1A8 UGT1A9 UGT2A1 UGT2A3 UGT2B10 UGT2B11 UGT2B15 UGT2B17 UGT2B28 UGT2B4 UGT2B7 UGT8 UMPS UPB1 UPP1 UPP2 UPRT UQCR10 UQCR11 UQCRB UQCRC1 UQCRC2 UQCRFS1 UQCRH UQCRQ UROC1 UROD UROS UST UXS1 VNN1 VNN2 WWOX XDH XYLB XYLT1 XYLT2

Column: FEB4-11-2078-s001.xlsx-LUAD_Enzyme-encoding_gene-Symbol; FEB4-11-2078-s001.xlsx-LUSC_Enzyme-encoding_gene-Symbol
Genes (1864): A4GALT A4GNT AACS AADAC AADAT AANAT AASS ABAT ABCA1 ABCA3 ABCA4 ABCA8 ABCB1 ABCB11 ABCB4 ABCB6 ABCC1 ABCC11 ABCC2 ABCC3 ABCC4 ABCC5 ABCC8 ABCC9 ABCD1 ABCD2 ABCD3 ABCG2 ABCG5 ABCG8 ABHD5 ABO ACAA1 ACAA2 ACACA ACACB ACAD10 ACAD11 ACAD8 ACAD9 ACADL ACADM ACADS ACADSB ACADVL ACAT1 ACAT2 ACE ACE2 ACER1 ACER2 ACER3 ACHE ACLY ACMSD ACO1 ACO2 ACOT1 ACOT11 ACOT12 ACOT13 ACOT2 ACOT4 ACOT6 ACOT7 ACOT8 ACOX1 ACOX2 ACOX3 ACP1 ACP2 ACP3 ACP4 ACP5 ACP6 ACP7 ACSBG1 ACSBG2 ACSL1 ACSL3 ACSL4 ACSL5 ACSL6 ACSM1 ACSM2A ACSM2B ACSM3 ACSM4 ACSM5 ACSS1 ACSS2 ACSS3 ACY1 ACY3 ACYP1 ACYP2 ADA ADCY1 ADCY10 ADCY2 ADCY3 ADCY4 ADCY5 ADCY6 ADCY7 ADCY8 ADCY9 ADH1A ADH1B ADH1C ADH4 ADH5 ADH6 ADH7 ADHFE1 ADI1 ADK ADO ADSL ADSS1 ADSS2 AFMID AGA AGK AGL AGMAT AGPAT1 AGPAT2 AGPAT3 AGPAT4 AGPAT5 AGXT AGXT2 AHCY AHCYL1 AICDA AK1 AK2 AK3 AK4 AK5 AK7 AKR1A1 AKR1B1 AKR1B10 AKR1B15 AKR1C1 AKR1C2 AKR1C3 AKR1C4 AKR1C8 AKR1D1 AKR7A2 ALAD ALAS1 ALAS2 ALDH18A1 ALDH1A1 ALDH1A2 ALDH1A3 ALDH1B1 ALDH1L1 ALDH1L2 ALDH2 ALDH3A1 ALDH3A2 ALDH3B1 ALDH3B2 ALDH4A1 ALDH5A1 ALDH6A1 ALDH7A1 ALDH9A1 ALDOA ALDOB ALDOC ALG10 ALG12 ALG1L2 ALG5 ALOX12 ALOX15 ALOX15B ALOX5 ALPG ALPI ALPL ALPP AMACR AMD1 AMDHD1 AMDHD2 AMPD1 AMPD2 AMPD3 AMT AMY1A AMY1B AMY1C AMY2A AMY2B ANPEP AOC1 AOC2 AOC3 AOX1 APRT AQP1 AQP10 AQP2 AQP3 AQP4 AQP5 AQP7 AQP8 AQP9 ARG1 ARG2 ARSA ARSB ASAH1 ASAH2 ASH1L ASL ASMT ASNS ASPA ASPG ASRGL1 ASS1 ATIC ATP10A ATP11A ATP11C ATP1A1 ATP1A2 ATP1A3 ATP1A4 ATP1B1 ATP1B2 ATP1B3 ATP1B4 ATP2B1 ATP2B2 ATP2B3 ATP2B4 ATP4A ATP4B ATP5F1A ATP5F1B ATP5F1C ATP5F1D ATP5F1E ATP5MC1 ATP5MC2 ATP5MC3 ATP5ME ATP5MF ATP5MG ATP5MGL ATP5PB ATP5PD ATP5PF ATP5PO ATP6V0A1 ATP6V0A2 ATP6V0A4 ATP6V0B ATP6V0C ATP6V0D1 ATP6V0D2 ATP6V0E1 ATP6V1A ATP6V1B1 ATP6V1B2 ATP6V1C1 ATP6V1C2 ATP6V1D ATP6V1E1 ATP6V1E2 ATP6V1F ATP6V1G1 ATP6V1G2 ATP6V1G3 ATP6V1H ATP8A1 ATP8B1 ATP8B2 AUH AZIN2 B3GALNT1 B3GALNT2 B3GALT1 B3GALT2 B3GALT4 B3GALT5 B3GALT6 B3GAT1 B3GAT2 B3GAT3 B3GLCT B3GNT2 B3GNT3 B3GNT4 B3GNT5 B3GNT6 B3GNT7 B3GNT8 B3GNT9 B4GALNT1 B4GALNT2 B4GALNT3 B4GALNT4 B4GALT1 B4GALT2 B4GALT3 B4GALT4 B4GALT5 B4GALT6 B4GALT7 B4GAT1 BAAT BBOX1 BCAT1 BCAT2 BCHE BCKDHA BCKDHB BCO1 BDH1 BDH2 BHMT BHMT2 BLVRA BLVRB BPGM BPNT1 BSG BTD C1GALT1 CA1 CA12 CA13 CA14 CA2 CA3 CA4 CA5A CA5B CA6 CA7 CA8 CA9 CAD CANT1 CARNS1 CAT CBR1 CBR3 CBR4 CBS CD36 CD38 CDA CDIPT CDO1 CDS1 CDS2 CEL CEPT1 CERK CERS1 CERS2 CERS3 CERS4 CERS5 CERS6 CERT1 CES1 CES2 CES3 CES5A CFTR CH25H CHAT CHDH CHIA CHIT1 CHKA CHKB CHPF CHPF2 CHPT1 CHST1 CHST11 CHST12 CHST13 CHST14 CHST2 CHST3 CHST4 CHST5 CHST6 CHST7 CHSY1 CHSY3 CKB CKM CKMT1A CKMT1B CKMT2 CLC CLPS CLTRN CLYBL CMA1 CMAS CMPK1 CMPK2 CNDP1 CNDP2 CNP COASY COMT COMTD1 COQ2 COQ3 COQ5 COQ6 COQ7 COX4I1 COX4I2 COX5A COX5B COX6A1 COX6A2 COX6B1 COX6B2 COX6C COX7A1 COX7A2 COX7A2L COX7B COX7B2 COX7C COX8A COX8C COXFA4 CP CPA1 CPA2 CPA5 CPA6 CPOX CPS1 CPT1A CPT1B CPT1C CPT2 CRAT CRLS1 CROT CS CSAD CSGALNACT1 CSGALNACT2 CTBP1 CTDSPL2 CTH CTPS1 CTPS2 CTSA CYB5D1 CYB5R1 CYB5R2 CYB5R3 CYBRD1 CYC1 CYP11A1 CYP11B1 CYP11B2 CYP17A1 CYP19A1 CYP1A1 CYP1A2 CYP1B1 CYP21A2 CYP24A1 CYP27A1 CYP27B1 CYP2A13 CYP2A6 CYP2A7 CYP2B6 CYP2C18 CYP2C19 CYP2C8 CYP2C9 CYP2D6 CYP2E1 CYP2F1 CYP2J2 CYP2S1 CYP2U1 CYP39A1 CYP3A4 CYP3A43 CYP3A5 CYP3A7 CYP46A1 CYP4A11 CYP4B1 CYP4F11 CYP4F12 CYP4F2 CYP4F22 CYP4F3 CYP4F8 CYP4V2 CYP4X1 CYP4Z1 CYP51A1 CYP7A1 CYP7B1 CYP8B1 DAGLA DAGLB DAO DBH DBI DBT DCK DCT DCTD DCTPP1 DCXR DDC DDO DECR1 DECR2 DEGS1 DEGS2 DERA DGAT1 DGAT2 DGKA DGKB DGKD DGKE DGKG DGKH DGKI DGKQ DGKZ DGUOK DHCR24 DHCR7 DHFR DHODH DHRS2 DHRS3 DHRS4 DHRS9 DIO1 DIO2 DIO3 DLAT DLD DLST DMAC2L DMGDH DOLPP1 DOT1L DPEP1 DPEP2 DPEP3 DPM2 DPYD DPYS DPYSL2 DPYSL3 DTYMK DUOX1 DUOX2 DUSP11 DUT EBP ECH1 ECHDC2 ECHS1 ECI1 ECI2 EHHADH EHMT1 EHMT2 ELOVL1 ELOVL2 ELOVL3 ELOVL4 ELOVL5 ELOVL6 ELOVL7 ENO1 ENO2 ENO3 ENOPH1 ENPP1 ENPP2 ENPP3 ENPP6 ENPP7 ENTPD1 ENTPD2 ENTPD3 ENTPD4 ENTPD5 ENTPD6 ENTPD8 EPHX2 EPX ESD ETFA ETFB ETFDH ETNK1 ETNK2 ETNPPL EXT1 EXT2 EXTL1 EXTL2 EXTL3 FAAH2 FABP1 FABP12 FABP2 FABP3 FABP4 FABP5 FABP6 FABP7 FABP9 FADS1 FADS2 FADS3 FADS6 FAH FAM20B FASN FAXDC2 FBP1 FBP2 FCSK FDFT1 FDPS FECH FGGY FH FIG4 FLAD1 FLVCR1 FN3K FN3KRP FOLR1 FOLR2 FOLR3 FPGS FPGT FTCD FTH1 FTL FTMT FUCA1 FUCA2 FUT1 FUT2 FUT3 FUT4 FUT5 FUT6 FUT7 FUT9 G6PC1 G6PC2 G6PC3 G6PD GAA GAD1 GAD2 GAL3ST1 GALC GALE GALK1 GALK2 GALNS GALNT1 GALNT10 GALNT11 GALNT12 GALNT13 GALNT14 GALNT15 GALNT2 GALNT3 GALNT4 GALNT5 GALNT6 GALNT7 GALNT8 GALNT9 GALNTL5 GALT GAMT GANC GAPDH GAPDHS GART GATM GBA1 GBA2 GBE1 GBGT1 GCAT GCDH GCH1 GCK GCLC GCLM GCNT1 GCNT2 GCNT3 GCNT4 GCNT7 GCSH GDA GFPT1 GFPT2 GFUS GGCT GGH GGPS1 GGT1 GGT5 GGT6 GGT7 GGTLC1 GGTLC2 GK GK2 GK3 GLA GLB1 GLB1L GLCE GLDC GLO1 GLRX GLRX2 GLS GLS2 GLT6D1 GLT8D1 GLT8D2 GLTP GLUD1 GLUD2 GLUL GLYAT GLYCTK GM2A GMDS GMPPA GMPPB GMPR GMPR2 GMPS GNE GNMT GNPDA1 GNPDA2 GNPNAT1 GNS GOT1 GOT2 GPAA1 GPAM GPAT4 GPCPD1 GPD1 GPD2 GPI GPT GPT2 GPX1 GPX2 GPX3 GPX4 GPX5 GPX6 GPX7 GPX8 GRHPR GSR GSS GSTM1 GSTM2 GSTZ1 GUCA1A GUCY1A1 GUCY1A2 GUCY1B1 GUCY2C GUCY2D GUCY2F GUK1 GUSB GYG1 GYG2 GYS1 GYS2 H6PD HAAO HACD1 HACD2 HACD3 HACD4 HACL1 HADH HADHA HADHB HAGH HAGHL HAL HAO1 HAO2 HAS1 HAS2 HAS3 HCST HDC HDLBP HEPH HEXA HEXB HEXD HGD HIBADH HIBCH HIGD2A HK1 HK2 HK3 HKDC1 HLCS HMBS HMGCL HMGCLL1 HMGCR HMGCS1 HMGCS2 HMOX1 HMOX2 HNMT HPD HPGD HPGDS HPRT1 HS2ST1 HS3ST1 HS3ST2 HS3ST3A1 HS3ST3B1 HS3ST4 HS3ST5 HS3ST6 HS6ST1 HS6ST2 HS6ST3 HSD11B1 HSD11B1L HSD11B2 HSD17B1 HSD17B10 HSD17B11 HSD17B12 HSD17B14 HSD17B2 HSD17B3 HSD17B4 HSD17B6 HSD17B7 HSD17B8 HSD3B1 HSD3B2 HSD3B7 HTATIP2 HYAL3 HYKK IDH1 IDH2 IDH3A IDH3B IDH3G IDI1 IDI2 IDO1 IDO2 IDS IDUA IL4I1 IMPA1 IMPA2 IMPDH1 IMPDH2 INPP1 INPP4A INPP4B INPP5A INPP5B INPP5D INPP5E INPP5F INPP5J INPPL1 IP6K1 IP6K2 IP6K3 IREB2 ISYNA1 ITPA ITPK1 ITPKA ITPKB ITPKC IVD KCNJ11 KCNJ8 KDSR KHK KL KMO KMT2A KMT2B KMT2C KMT2D KMT2E KMT5A KMT5B KMT5C KYAT1 KYNU LALBA LAP3 LBR LCAT LCLAT1 LCT LDHA LDHAL6A LDHAL6B LDHB LDHC LDHD LGALS13 LGSN LHPP LIPA LIPC LIPE LIPF LIPG LOC102724197 LOXL2 LPIN1 LPIN2 LPIN3 LPL LPO LRAT LRTOMT LSS LTA4H LTC4S LYZL1 MAGEA2B MAN2B1 MANBA MANSC1 MAOA MAOB MAT1A MAT2A MAT2B MBOAT1 MBOAT2 MCCC1 MCCC2 MCEE MDH1 MDH1B MDH2 MDP1 ME1 ME2 ME3 MECR MGAM MGAT4C MGAT4D MGAT5 MGAT5B MGLL MGST2 MGST3 MIA3 MINPP1 MIOX MIP MLYCD MMAA MMUT MOGAT1 MOGAT2 MOXD1 MPC1 MPC2 MPI MPO MPST MSMO1 MT-CO1 MT-CO2 MT-CO3 MT-CYB MT-ND1 MT-ND2 MT-ND3 MT-ND4 MT-ND4L MT-ND5 MT-ND6 MTAP MTHFD1 MTHFD1L MTHFD2 MTHFD2L MTHFR MTHFS MTMR1 MTMR14 MTMR2 MTMR3 MTMR6 MTMR7 MTMR8 MTR MVD MVK MYO5B NADK NADSYN1 NAGA NAGK NAGLU NAGS NAMPT NANP NANS NAPRT NDST1 NDST2 NDST3 NDST4 NDUFA1 NDUFA10 NDUFA11 NDUFA12 NDUFA13 NDUFA2 NDUFA3 NDUFA5 NDUFA6 NDUFA7 NDUFA8 NDUFA9 NDUFAB1 NDUFB1 NDUFB10 NDUFB11 NDUFB2 NDUFB3 NDUFB4 NDUFB5 NDUFB6 NDUFB7 NDUFB8 NDUFB9 NDUFC1 NDUFC2 NDUFS1 NDUFS2 NDUFS3 NDUFS4 NDUFS5 NDUFS6 NDUFS7 NDUFS8 NDUFV1 NDUFV2 NDUFV3 NEU1 NEU2 NEU3 NEU4 NIT2 NME1 NME2 NME3 NME4 NME6 NME7 NMNAT1 NMNAT2 NMNAT3 NMRK1 NNMT NNT NOL9 NOS1 NOS2 NOS3 NPC1 NPC1L1 NPR1 NPR2 NQO1 NSD1 NSD2 NSD3 NSDHL NSF NT5C NT5C1A NT5C1B NT5C1B-RDH14 NT5C2 NT5C3A NT5DC3 NT5E NT5M NUDT12 NUDT5 OAT OCRL ODC1 OGA OGDH OGT OPLAH OTC OXCT1 OXCT2 OXSM P4HA1 P4HA2 P4HA3 PAFAH1B1 PAFAH1B2 PAFAH1B3 PAFAH2 PAH PAICS PANK1 PANK2 PANK3 PANK4 PAPSS1 PAPSS2 PC PCBD1 PCBD2 PCK1 PCK2 PCYT1A PCYT1B PCYT2 PDE10A PDE11A PDE1A PDE1B PDE1C PDE2A PDE3A PDE3B PDE4A PDE4B PDE4C PDE4D PDE5A PDE6A PDE6B PDE6C PDE6D PDE6G PDE6H PDE7A PDE7B PDE8A PDE8B PDE9A PDHA1 PDHA2 PDHB PDHX PDPR PDXK PDXP PECR PEMT PEPD PFAS PFKFB1 PFKFB2 PFKFB3 PFKFB4 PFKL PFKM PFKP PGAM1 PGAM2 PGAP1 PGD PGGHG PGK1 PGK2 PGLS PGM1 PGM2 PGM2L1 PGM3 PGS1 PHEX PHGDH PHOSPHO1 PHPT1 PHYH PHYKPL PI4K2A PI4KA PI4KB PIGA PIGB PIGC PIGF PIGG PIGH PIGK PIGL PIGM PIGN PIGO PIGP PIGQ PIGS PIGT PIGU PIGV PIGW PIGX PIGZ PIK3C2A PIK3C2B PIK3C2G PIK3C3 PIK3CA PIK3CB PIK3CD PIK3CG PIK3R1 PIK3R2 PIK3R3 PIK3R5 PIKFYVE PIP4K2A PIP4K2B PIP4K2C PIP5K1A PIP5K1B PIP5K1C PIP5KL1 PIPOX PISD PKLR PKM PLA2G10 PLA2G12A PLA2G1B PLA2G2A PLA2G2D PLA2G2E PLA2G2F PLA2G3 PLA2G4A PLA2G4B PLA2G4E PLA2G5 PLA2G6 PLA2G7 PLCB1 PLCB2 PLCB3 PLCB4 PLCD1 PLCD3 PLCD4 PLCE1 PLCG1 PLCG2 PLCH1 PLCH2 PLCL1 PLCXD2 PLCZ1 PLD1 PLD2 PLD3 PLD4 PLD6 PLPBP PLPP1 PLPP2 PLPP3 PLPP4 PLPP5 PLPP6 PLPP7 PLPPR2 PLPPR3 PLPPR4 PLPPR5 PMM1 PMM2 PMPCA PMVK PNLIP PNLIPRP1 PNLIPRP2 PNLIPRP3 PNMT PNP PNPLA2 PNPLA3 PNPLA4 PNPO POFUT3 POFUT4 POGLUT1 POMGNT1 PON3 PPA1 PPA2 PPAT PPCDC PPCS PPIP5K1 PPIP5K2 PPOX PPT1 PPT2 PRDX1 PRDX2 PRDX3 PRDX6 PRODH PRODH2 PRPS1 PRPS1L1 PRPS2 PSAP PSAT1 PSPH PTDSS1 PTDSS2 PTEN PTGDS PTGES PTGES2 PTGES3 PTGIS PTGR3 PTGS1 PTGS2 PTPDC1 PTPMT1 PTPRQ PTS PXDN PXDNL PXYLP1 PYCR1 PYCR2 PYCR3 PYGB PYGL PYGM QDPR QPRT QTGAL RALBP1 RBKS RBP1 RBP2 RBP4 RDH10 RDH11 RDH12 RDH13 RDH14 RDH16 RDH5 RDH8 RENBP RFK RHAG RHBG RHCG RPE RPIA RPL14 RPP14 RRM1 RRM2 RRM2B RWDD2A SACM1L SARDH SAT1 SAT2 SC5D SCARB1 SCARF2 SCD SCD5 SCP2 SDHA SDHB SDHC SDHD SDR16C5 SDR42E1 SDR42E2 SDR9C7 SDS SDSL SEC11A SEC11C SELENOI SETD1A SETD1B SETD2 SETD7 SETDB1 SETDB2 SETMAR SGMS1 SGMS2 SGPL1 SGPP1 SGPP2 SGSH SHMT1 SHMT2 SI SLC10A1 SLC10A2 SLC10A6 SLC11A1 SLC11A2 SLC12A1 SLC12A2 SLC12A3 SLC12A4 SLC12A5 SLC12A6 SLC12A7 SLC13A1 SLC13A2 SLC13A3 SLC13A4 SLC13A5 SLC14A1 SLC14A2 SLC15A1 SLC15A2 SLC16A1 SLC16A10 SLC16A2 SLC16A3 SLC16A7 SLC16A8 SLC17A1 SLC17A2 SLC17A3 SLC17A4 SLC17A5 SLC17A6 SLC17A7 SLC17A8 SLC18A1 SLC18A2 SLC18A3 SLC19A1 SLC19A2 SLC19A3 SLC1A1 SLC1A2 SLC1A3 SLC1A4 SLC1A5 SLC1A6 SLC1A7 SLC20A1 SLC20A2 SLC22A1 SLC22A10 SLC22A11 SLC22A12 SLC22A13 SLC22A2 SLC22A3 SLC22A4 SLC22A5 SLC22A6 SLC22A7 SLC22A8 SLC22A9 SLC23A1 SLC23A2 SLC24A1 SLC24A2 SLC24A3 SLC24A4 SLC25A1 SLC25A10 SLC25A11 SLC25A12 SLC25A13 SLC25A14 SLC25A15 SLC25A16 SLC25A17 SLC25A18 SLC25A19 SLC25A2 SLC25A20 SLC25A21 SLC25A22 SLC25A26 SLC25A27 SLC25A28 SLC25A29 SLC25A37 SLC25A4 SLC25A5 SLC25A6 SLC26A1 SLC26A11 SLC26A2 SLC26A3 SLC26A4 SLC26A6 SLC26A7 SLC26A8 SLC26A9 SLC27A1 SLC27A2 SLC27A3 SLC27A4 SLC27A5 SLC27A6 SLC28A1 SLC28A2 SLC28A3 SLC29A1 SLC29A2 SLC29A3 SLC29A4 SLC2A1 SLC2A10 SLC2A11 SLC2A12 SLC2A13 SLC2A14 SLC2A2 SLC2A3 SLC2A4 SLC2A5 SLC2A6 SLC2A7 SLC2A8 SLC2A9 SLC30A1 SLC32A1 SLC33A1 SLC34A1 SLC34A2 SLC34A3 SLC35A1 SLC35A2 SLC35A3 SLC35B2 SLC35B4 SLC35C1 SLC35D1 SLC35D2 SLC36A1 SLC36A2 SLC36A4 SLC37A1 SLC37A4 SLC38A1 SLC38A2 SLC38A3 SLC38A4 SLC38A5 SLC3A1 SLC3A2 SLC40A1 SLC43A1 SLC43A2 SLC46A1 SLC47A1 SLC47A2 SLC4A1 SLC4A10 SLC4A2 SLC4A3 SLC4A4 SLC4A5 SLC4A7 SLC4A8 SLC4A9 SLC51A SLC51B SLC52A1 SLC52A2 SLC52A3 SLC5A1 SLC5A10 SLC5A11 SLC5A12 SLC5A2 SLC5A3 SLC5A5 SLC5A6 SLC5A7 SLC5A8 SLC5A9 SLC6A1 SLC6A11 SLC6A12 SLC6A13 SLC6A14 SLC6A18 SLC6A19 SLC6A2 SLC6A20 SLC6A3 SLC6A4 SLC6A5 SLC6A6 SLC6A7 SLC6A8 SLC6A9 SLC7A1 SLC7A10 SLC7A11 SLC7A2 SLC7A3 SLC7A5 SLC7A6 SLC7A7 SLC7A8 SLC7A9 SLC8A1 SLC8A2 SLC8A3 SLC9A1 SLC9A2 SLC9A3 SLC9A4 SLC9A5 SLC9A7 SLC9A8 SLCO1A2 SLCO1B1 SLCO1B3 SLCO1C1 SLCO2A1 SLCO2B1 SLCO3A1 SLCO4A1 SMPD1 SMPD2 SMPD3 SMPD4 SMS SMYD3 SOAT1 SOAT2 SOD1 SOD2 SOD3 SORD SPCS1 SPCS2 SPCS3 SPHK1 SPHK2 SPR SPTLC1 SPTLC2 SPTLC3 SQLE SRD5A1 SRD5A2 SRD5A3 SRM ST3GAL1 ST3GAL2 ST3GAL3 ST3GAL4 ST3GAL5 ST3GAL6 ST6GALNAC1 ST6GALNAC2 ST6GALNAC3 ST6GALNAC4 ST6GALNAC5 ST6GALNAC6 ST8SIA1 ST8SIA4 ST8SIA5 STARD3 STRA6 STS STT3A STT3B SUCLA2 SUCLG1 SUCLG2 SULT1A1 SULT1A2 SULT1A3 SULT1B1 SULT1C2 SULT1E1 SULT2A1 SULT2B1 SULT4A1 SUOX SUV39H1 SUV39H2 SYNJ1 SYNJ2 TALDO1 TAT TBCB TBXAS1 TCIRG1 TDO2 TECR TECRL TH THNSL1 THTPA TK1 TK2 TKFC TKT TKTL1 TKTL2 TM7SF2 TMEM91 TMLHE TNNI3K TNS2 TPH1 TPH2 TPI1 TPK1 TPO TPP1 TPSAB1 TPSB2 TPSD1 TPTE2 TREH TST TUSC3 TXNRD1 TXNRD2 TYMP TYMS TYR TYRP1 UAP1 UAP1L1 UCK1 UCK2 UCKL1 UCP1 UCP2 UCP3 UEVLD UGCG UGDH UGGT1 UGGT2 UGP2 UGT1A1 UGT1A10 UGT1A3 UGT1A4 UGT1A5 UGT1A6 UGT1A7 UGT1A8 UGT1A9 UGT2A1 UGT2A3 UGT2B10 UGT2B11 UGT2B15 UGT2B17 UGT2B28 UGT2B4 UGT2B7 UGT8 UMPS UPB1 UPP1 UPP2 UPRT UQCR10 UQCR11 UQCRB UQCRC1 UQCRC2 UQCRFS1 UQCRH UQCRQ UROC1 UROD UROS UST UXS1 VNN1 VNN2 WWOX XDH XYLB XYLT1 XYLT2
